Paper: PMC10598867
Gene lists read by software from the paper's tables and supplementary files (Rummagene). Names were converted to human gene symbols, whatever the organism studied; row order is not kept.

Column: DataSheet_1.docx-0-NO; DataSheet_1.docx-1-No
Caption: contrast, these samples (G. lucidum and Pseudostellaria heterophylla) were again analyzed by PCA ( **Figure S1**)  Click here for additional data file
Genes (19): FAU HTR1E PSMD1 RPS13 RPS15 RPS16 RPS17 RPS18 RPS19 RPS20 RPS21 RPS23 RPS24 RPS25 RPS26 RPS27 RPS28 RPS29 RPS5
